Paper: PMC7684315
Gene lists read by software from the paper's tables and supplementary files (Rummagene). Names were converted to human gene symbols, whatever the organism studied; row order is not kept.

Column: 41598_2020_Article_77370.nxml--Gene
Caption: Plus (Tiangen Co., Ltd., Shanghai, China) with the following PCR profile: 95 °C for **1**  Primer sequences for qPCRGAPDHIDH2MDH2IL-6IL-10CSOGDH
Genes (7): IL10, IDH2, OGDH, MDH2, IL6, GAPDH, CS
